Paper: PMC12000621 (part 1 of 2)
Source: Rummagene, which extracts columns of genes from supplementary tables. Genes are given as human symbols even where the study used another organism, and not in the table's order.

Column: 41698_2025_890_MOESM2_ESM.xlsx-Supplementary_Data_2-Supplementary_Data_2_GBM-CoRegNet_regulators_Related_to_Fig_2A
Genes (538): ZNF502 IRX3 LIMD1 ZNF790 ZNF544 RARG NFIB LBX2 HTATIP2 BATF2 NR2E1 ZNF320 HOXD8 PA2G4 FOXF2 ZNF486 ZNF117 NR1H3 CDK1 ILK HMGA1 BHLHE40 ZNF558 SOX21 DLX3 IRF9 HDAC10 HIC1 ALX4 HMGA2 CEBPB ZNF425 ARRB1 ATOH8 ZNF606 GATA3 RUNX2 PARP10 S100A1 EGLN3 ACTN4 CBX2 ZNF385D MAGEA2B TAF10 FGFR2 ZNF829 ZBTB47 MBD2 TLX2 ZNF497 CREB5 SGK1 MEIS2 WWC1 ALYREF AJUBA TBX15 ZIC2 ZNF331 CAVIN1 HSPA1B CAMK4 HOXA10 GLIS2 SHOX2 WWOX ZNF354C ZNF311 RORB ZIC1 CDKN2B ETV4 PIR HIVEP2 ZNF775 JUNB HOXA2 ZNF532 SALL2 FOXF1 AURKB ZNF578 ZMIZ1 EGFR ZNF469 CLU TRIM5 NSD1 HOXB8 ZNF487 ZMAT1 SAV1 ZNF536 SNCA YBX3 PRDM16 HOXD9 ATAD2 HEY1 ZNF675 HOXA5 HOXB3 SOX9 PRRX2 KCNIP3 ZNF513 PIDD1 PLSCR1 TCF4 PLAG1 ZNF436 NFATC2 SMAD9 BASP1 E2F7 ZNF141 SREBF1 NFKB2 GSC ZSCAN31 ZNF382 CBX4 PTPN14 FOXC2 DAB2 PRRX1 FHL2 GLIS1 GLI1 CHCHD3 SALL4 KCTD1 EN2 CASZ1 ZNF737 EN1 FOXO1 ZNF239 PITX2 MACROH2A2 ZNF300 SP100 HSPA1A ZFHX4 MAPK12 HOXC10 TRIM22 RNF14 PRDM8 DRAP1 CRABP2 SP140 KLF12 AHR RXRA JUP FOSL2 LGALS9 NFIA ZNF518B MAFF JDP2 LDB2 MXI1 ZSCAN16 BCL6 HOXB5 LEF1 TRIB1 SUV39H2 CITED2 KLF4 KANK1 ATF3 PLK1 NFIL3 ZNF718 STAT6 TCF7 MYRF PLAGL1 DBP ZNF704 POU3F2 ZNF415 ZNF418 MYC HOXA11 KDM4B LPXN NFATC4 TSHZ3 FOXS1 HOXA7 TSHZ2 ETV1 TCF7L1 ZNF268 MEOX2 NOTCH3 ZNF480 SQSTM1 SOX5 ZNF600 AHRR RORA ZNF391 WT1 RPS14 ING4 HOXA6 ZNF257 ZNF22 TBX3 AHDC1 ZNF680 MSC ARID5B ZNF618 DACT1 EBF4 DLX1 DLX6 STAT5A TRPS1 ZFP82 ETS2 SIX1 ZFP3 PSIP1 DPF3 SOX2 ATXN3 ZNF28 PHIP CHD7 MEF2C FOXL2 ZFP30 IRF5 DYRK1B CHAMP1 CPEB1 GLI2 FLNA ZNF529 HOXA1 FOXA2 BNC2 PRKD1 PRMT5 MAX CUX1 NR2F2 HOXB2 ZIK1 EPAS1 MZF1 ZNF521 ZNF525 TFAP2A E2F8 TWIST2 ZKSCAN7 RPS6KA5 MAP2K3 TIRAP FOXO4 AUTS2 HOXB9 TEAD2 JUN ALX1 PITX1 TP53INP1 BLM CENPU HOXB13 MDM2 SFRP4 MED30 TP73 IRF7 CCDC85B KLF7 ZBTB10 ZNF888 PLCB1 ZBTB38 ZHX2 OSR2 POU2F2 ZNF395 ZFP90 NLRP3 RUNX3 LOXL3 RFX5 ZNF804A MAF KLF5 NPAS3 PPP1R12A FOXM1 RELB MEIS3 LHX8 EZR ARRB2 POU3F3 ARID3A SFR1 IFI27 BATF3 TGFB1I1 BRCA2 TCF12 SOX7 SMAD3 TP53 ZNF681 NKX2-5 CDKN1C TRIB3 ZNF880 HDAC9 ZNF580 TP63 CREB3L4 HOXC11 ZIC4 PRAME PLK3 HOXB4 PBX3 BMAL2 PPARG ZNF714 EBF1 ZIC5 HOXC13 CALCOCO1 ZNF471 TLE2 ZNF506 ZNF528 INO80C TIGD7 EGR2 HOXB6 CEBPD E2F1 HES4 ZNF354A SOX12 SOX4 CDC6 ZNF347 HIPK2 AGO2 CRYM DEPDC1 ZNF711 ZNF599 ZNF69 NRG1 IRX1 PAX6 MEIS1 ZNF90 PEG3 ZNF793 ZNF140 DMRTA1 NFE2L3 PPP3CA FOXG1 ZNF682 FOXP1 KDM5B ZNF135 FOS RFX8 HES1 MSX1 TLE4 TRIM25 REPIN1 MYBL2 EYA1 ZFP69 CEP290 GLMP H1-2 TBX2 SATB1 MECOM HOXA4 PCBD1 HOXA9 SNAI1 LHX9 PAX9 NFIX ZNF93 STK36 JAZF1 CXXC5 VDR SIM2 NKX2-2 PTEN CDC45 TNIP1 LOXL2 ZNF677 TCF7L2 ZNF404 SACK1G ZNF626 CCNE1 DMRTA2 PBX4 HOXD13 IRAK2 HOXA3 ZNF883 HOXD10 SOX10 GATA4 KHDRBS3 BIRC5 POLR3G MUC1 FGF1 NPAS1 PATZ1 FOSB HOXB7 NELFE THRA SP6 PINK1 MAFB MLXIPL CAMK1 ZNF853 ZNF302 SETBP1 ZNF429 HOXA13 ZFY EGR1 MAGEA1 COPRS ZNF91 TEAD3 FLI1 HDAC5 PAX8 FOSL1 ATF7IP TFEB GATA6 ETV7 RBPMS BEX1 GBX2 PAX3 ZNF114 RGCC ZNF608 LHX2 SOX6 PKNOX2 ZNF181 FEZF1 TWIST1 SALL1 ZNF695 NR2F1 ZNF671 RARB ZNF662 CREB3L1 ZNF665 GTF2IRD2B NACC2 ARNT2 ZNF215 AR ZNF334 ELF3 ZNF813 ZNF568 STAT2 GLIS3 MBNL2 MNAT1 ARHGEF5 PBX1 DLX5 MKX ZNF267 SNAI2 CCND1 TFAP2C VAX2 CREM AEBP1 CCNK ZNF585B NOTCH2 ZSCAN18 STAT3 ZNF610 ZNF577 WWTR1 HOXD11 DLX2 ZNF367 NPAS2 ENG SOX11 ZNF439 SOX13 THRB ZNF512 ZNF582 FOXL1 GATA2 PYCARD SMAD1 HDAC1 IRF2BPL ZNF667 RPS6KA1

Column: 41698_2025_890_MOESM3_ESM.xlsx-Supplementary_Data_3-Supplementary_Data_3_GBM-coRegNet_co-regulators_pairs_Related_to_Fig_2A
Genes (244): TBX3 ZC3H12A ZMAT1 HMGA1 HOXA3 KLF4 CDKN2B SALL4 HOXD9 HOXB5 ZNF618 NKX2-5 TRIM22 PITX2 CBX2 HOXA13 MEOX2 EN1 ZNF135 EN2 GSC CEBPD EBF1 AR NSD1 CXXC5 KDM5B PPARG ZNF140 CUX1 LDB2 BCL6 AHR ETV4 ZNF300 HOXB8 LOXL3 HOXB9 HOXB6 FGFR2 MAGEA1 BNC2 PINK1 PIR NR2E1 GATA4 HOXD11 SALL2 HOXB2 EYA1 HAND2 AHDC1 ZNF354C DLX1 ZNF528 CAMK4 EPAS1 SNAI2 MECOM NFATC4 NFIA MUC1 CLU MAGEA2B ETS2 MEIS2 FOXO1 EZR GLIS3 BEX1 HDAC5 HIPK2 AJUBA FOXL2 FOXP1 NKX2-2 FLI1 PAX3 ZNF385D ZNF69 NOTCH3 SNAI1 MBNL2 MSC MAF TEAD2 NFIB CHD7 HDAC9 MDM2 FOXG1 RGCC HOXB13 POU3F2 ZNF521 HIVEP2 HTATIP2 HOXA2 PAX6 DLX2 ZNF512 CEBPB CDC6 AUTS2 CALCOCO1 STAT2 HOXA10 EGFR GATA3 PRRX1 PRAME MAFB EGLN3 ALX1 CITED2 ZBTB10 AGO2 LPXN CCND1 PAX9 PRRX2 VDR SACK1G SNCA DLX6 E2F8 CDCA7L EBF4 ZNF471 E2F7 BATF2 NACC2 ZKSCAN7 BMAL2 SALL1 NAB2 LHX8 ARRB2 HOXC10 DMRTA1 ALX4 LEF1 HOXB7 ATF3 HOXA4 NR4A1 SREBF1 CAMK1 IRX3 TSHZ3 ZNF425 DPF3 JUP REPIN1 HOXA7 HOXD13 FOSB RORA FOSL1 MSX1 AHRR SOX2 SIM2 ZNF525 NFE2L3 CCNE1 NPAS2 FHL2 ZNF671 FOS ZNF320 LOXL2 FGF1 IRF5 HOXB4 ATOH8 FOXC2 EGR2 ZIC4 PTEN HOXB3 NR2F2 LGALS9 MEF2C POU3F3 PLCB1 HES1 HMGN3 NR2F1 SOX4 GLI2 ZNF439 ZNF347 DBP NFIX ZNF415 DLX5 IFI27 GLIS1 LHX2 KANK1 ZNF311 DAB2 TCF7L1 NLRP3 ARRB1 FOXF1 BASP1 MEIS3 CREB5 DUSP22 PARP10 CREB3L1 FOXM1 HOXC13 HSPA1A PRDM8 HMGA2 LHX9 TBX2 HDAC1 MYC DYRK1B ARID5B IRX1 FOXL1 EGR1 NPAS3 KLF5 MYRF RARB HOXD10 GATA6 TRPS1 ZNF486 SATB1 NPAS1 ZNF502 DACT1 ZNF468 CCDC85B PITX1 HES4 ACTN4

Column: 41698_2025_890_MOESM3_ESM.xlsx-Supplementary_Data_3-Unnamed_1
Genes (225): PBX3 NOTCH2 ZKSCAN7 TRPS1 FHL2 PLSCR1 ZFP82 PRAME KDM5B TLE2 ZNF853 LOXL3 SFRP4 FOXO1 TGFB1I1 NACC2 ZNF677 HMGA1 ZNF665 ZNF486 ZNF239 WT1 LHX8 ZBTB38 MSX1 SOX11 FOS PLAGL1 PA2G4 SOX2 PLAG1 PRDM16 MECOM GATA4 HOXD11 CBX4 PTPN14 ZNF334 MEIS2 SNCA ZNF469 HOXB9 HEY1 ZIC2 TWIST2 ZNF468 NPAS2 IRF9 FOXF2 SMAD1 ZNF682 TFAP2C NR2F2 SREBF1 EN2 RBPMS WWC1 GATA6 RARB MYC ZNF382 ZNF267 SOX4 SALL2 ZFY FOSL2 CDKN2B ETV4 STAT6 ZNF718 ZNF880 TCF4 ZNF544 PRRX1 NR2F1 SOX6 TRIM22 PRKD1 SETBP1 SIM2 HOXA13 FOXG1 NFIX REPIN1 ZNF215 TRIB3 ZNF425 PAX8 TCF7 MEIS1 SOX10 POU2F2 E2F7 PAX6 WWTR1 SP6 PARP10 MDM2 SNAI2 ILK EPAS1 NFIL3 HSPA1A PBX1 HOXB6 ZNF521 GLI2 SMAD9 ZNF585B TEAD3 LOXL2 LDB2 KLF12 DPF3 ZNF320 JUNB ZNF418 NKX2-5 MEOX2 GSC TBX3 JUN PLCB1 TLE4 ZNF528 ETV1 HOXC10 ZNF354C SMAD3 HSF4 TSHZ3 ZNF93 ZNF711 DAB2 HOXB8 SALL4 HOXD13 NKX2-2 SOX9 ZNF793 STAT5A CHD7 ZNF22 TSHZ2 HMGA2 ZNF404 MEF2C NOTCH3 ZNF439 HOXA9 PRRX2 ZNF347 VDR SGK1 JAZF1 THRB ZNF737 ZMAT1 TRIB1 CEBPB TGIF2 IRF5 ZNF415 HOXB7 ZNF518B NFIB TFEB EGR2 TP63 ZBTB47 JUP ZNF618 POU3F2 HOXA10 ZNF91 FOXL2 TP53 FOSB ZNF532 TWIST1 HOXA5 FOSL1 PTEN SP100 ZNF600 SOX5 ZNF667 KHDRBS3 SIX1 ZNF608 HOXA11 POU3F3 PPARG ZNF512 SNAI1 MUC1 NFATC4 MYBL2 JDP2 ZNF311 THRA GATA2 MAGEA1 ZNF90 PAX3 ZSCAN18 ZNF582 TBX15 SOX21 KLF5 MAGEA2B ZNF695 MAPK12 IRX1 TBX2 NFE2L3 SALL1 ZNF610 HES1 DLX2 HOXD10 ZNF536 ZNF804A TCF12 ZIC1

Column: 41698_2025_890_MOESM4_ESM.xlsx-Supplementary_Data_4-Unnamed_4
Genes (462): LRTM2 HTATSF1 RAB33A CLIP3 ARHGAP24 ENAH OR4N4 ZEB2 STX1B IL1RAPL1 SMOC1 TCF7L2 CHST9 KLHL3 TOX3 LRRC8B REC8 VIPR2 ANKRD13B NUDT4 PRSS55 KCNN3 ANKRD28 ENHO PCDH7 MICU1 MYT1 FAM167A PCBP4 ANKRD6 TTYH2 FADS2 LCAT MAST1 RASSF4 KIAA1549 ATP6V1G2 IRX2 CSMD3 REM1 TAF3 SYTL4 IGFALS C1QL1 UGT8 DPYSL4 ARHGEF10L PAG1 ADCY2 DACH2 DLL3 GALNT13 DIAPH2 ARHGAP31 VWC2 BMP2 WNT7B KIF5A SLC44A1 PHACTR3 RAI2 CADM2 FERMT1 BCL7A TIMP3 KLRC1 ZDHHC22 KCNB1 NET1 SMAD9 SLC2A4 RBPJ LRRTM1 SORCS3 ATAT1 SGIP1 TCAP DIP2C RUNX1T1 FGF13 EPHB1 GRIA4 ZBTB20 SULF2 ID4 LRIG1 CLCN6 SHH GRIK2 NOG SLC7A14 RTP1 VPS51 GLIS1 C1QTNF3 GPR155 RASL10A GABBR1 NKD1 TCEAL2 HIPK2 TMEM169 FGF12 GSE1 GADD45G DNAJC12 SERINC5 MXI1 NTNG2 TKTL2 TNS3 ELFN2 DISP3 ATOH8 KCNIP3 VSX1 AKT3 LPIN1 CALCRL GPR158 CASP9 SLC8A3 ASTN2 CNTNAP5 LTA HDAC5 MTPAP MYOT ARFGEF3 SYN3 ZBED3 NDRG2 RNF150 MTSS1 SORBS1 SFTPC RTKN RBM17 ELAVL4 BCL6 TRERF1 GDF10 LUZP2 GARNL3 ANO3 UCN SCD5 SCN3A FAM13A TCEAL3 JRKL MYCL PHLPP1 FBH1 LRRC4 CTNNA3 PCDH11Y PID1 PODN PODXL2 MAPT PTCH1 P2RX7 NCAM1 PRSS35 MCF2L2 PAK5 CDH20 PCSK2 ZCCHC24 FAM110B MEGF11 CTNND2 DPP10 ARPP21 REPS2 CTIF LRP1B MTURN EEPD1 BEND7 RNF182 FAM222A ZHX2 CPB1 BEX4 MAML2 SH3BGRL2 SEMA3D ACSM5 MARCKSL1 SEMA4G SOX4 TUB SLITRK5 PCDH15 NLGN2 BAG3 HMGN5 PATZ1 LRCH2 RUFY3 KCTD16 CTBP2 GRID1 KIF21B TNNI3K EFHD1 C11orf52 PARD3 PFN2 SLC1A1 RIN2 INPP1 SATB1 TAL1 CPEB3 CRB1 NRG3 NALCN RAB3C ARK2C SYT6 OPCML CBLB ATCAY RAPGEF2 GAL3ST1 PHYHIPL AKAP3 AKAP6 KANSL1L PDZD8 NAP1L3 FRY CHD7 FAM135B BCR SLCO5A1 NEU4 CTTNBP2 SGSM1 LIMS2 VPS13D UST STH GOLM1 CSDC2 DGCR2 FCHSD2 SGK3 SIRT2 TRAM1L1 DGKB CLASP2 FBXW4 KHDRBS2 SNAP91 C14orf132 ALDOC CNRIP1 PLEKHH1 USP54 DST PDZRN4 CCDC178 GLUD1 INPP5K ARL3 PTPRM MKRN3 FAM171B DOK6 ALDH2 RIPK2 FRA10AC1 PRKCE CADM3 SYNE1 ABLIM1 NOL4 TSPOAP1 SOX6 DTX4 PAK3 KIF5C TNIK CLN8 GPR17 ERBB4 NTRK2 NBR1 GPT2 MMP16 GUCA2B PDK4 TMCC2 PDE8B RASGEF1C SH3GL2 VAT1L BASP1 USH1C DSCAM GLUD2 NFIB GPR85 PDCD4 TSHZ1 PPP2R5A SLITRK1 PIK3IP1 ZNF142 CSNK1E SLC25A27 BEST3 SLC25A41 KY IGFN1 DNAJC6 USP47 RGR GNAO1 IL17D TMCC1 TRIM8 ATRNL1 MAP2 ARHGAP39 MICAL3 ASB13 ZNF25 C1orf198 OMG NCKAP5 EHD3 OPHN1 MTHFD2 CRTAC1 PTPRT ZMIZ1 ZMYND11 CACNG2 UBXN1 RICTOR SPTBN1 CLEC16A TMEFF2 PC DSCAML1 CXXC4 JAK1 FAM171A1 ACBD5 BCAR1 TMEM100 KIF1A LRRC8A GBP7 THRA KCNAB1 FAM133A ABLIM3 YPEL4 NMNAT2 MSTN GCLC RPS6KA5 TNR ZC4H2 SYNPO2L LRRTM4 SYT3 SUSD5 KSR2 KAT6B HES5 SEMA4D ARMH4 JPH3 YPEL3 CRYAB CCSER2 TJP2 FGD3 CYFIP2 CCDC85A NSUN6 DLL1 NTN4 PKNOX2 RGS9 SLC39A11 PIP4K2A CNTN1 NT5C2 ADARB2 ALCAM MAMLD1 KLHL32 ADGRL3 SLC16A9 ABHD6 FUT9 SHD KCNH8 LRRC1 AMOTL2 MAP4K5 CDH18 ABCC8 RAB6B MCF2 RAP2A FLRT1 OSGIN2 DNM3 RHBDL3 GRHL3 ELMO1 RPRM DUSP26 CYTH1 KLRC3 TSPYL2 OR4N2 PLCB1 APCDD1 PDE2A ZNF488 DLG5 RNF112 LARGE1 ZNF248 KLRC2 PEA15 SSTR2 ASXL3 DAAM2 OSBPL11 SGMS1 TCEAL5 AFAP1L2 FYN USP43 MAGI3 CALN1 KCTD4 FBXO21 JADE1 GRK3 CNTN3 FHL1 PLCL1 AKAP1 RTN1 DGKI PAIP2B ADHFE1 SSTR1 WASF1 TMEM121B

Column: 41698_2025_890_MOESM4_ESM.xlsx-Supplementary_Data_4-Unnamed_8
Genes (694): YWHAH MOAP1 OLFM3 CDH18 GAST NRGN MTUS1 ANK3 KLHL1 DAAM2 SLC4A10 GAL3ST1 TBC1D12 TUBA8 FGF13 PEBP1 RUNDC3A GPR143 TBR1 CLCA4 PAQR6 RTN4 DUSP8 SCAMP5 STAT4 BEST1 RGS7 SST ISCU CAMK1G TMCC2 ANO3 ERICH5 CA4 CAMK2A KCNJ3 OPRK1 BTBD8 ABCA2 TEX29 CELF3 ASIC2 ROGDI LILRA4 NEUROD6 CCDC85A NEFH OLFM1 LRFN5 KIF19 CDC42EP2 KCTD4 FSTL5 TAC3 LDLRAD4 GLS SLC30A3 IPCEF1 ERC2 PRRT1 BOK SLC1A2 BRINP1 PELI3 CYFIP2 CTXN3 ANKRD34A UNC13C LINGO2 GPRASP2 ATL1 NEFL MAST3 HSPB3 NMNAT2 NAP1L5 NPY ULK2 HS6ST3 SLC17A6 GSN SYNPR GALNT9 TMEM266 RAB15 FGFR2 KCNB2 SYT5 HOOK1 NEUROD2 CACNA2D3 NKAIN2 PPM1K CA11 PPP1R13B RELL2 SH3GL3 EML2 BCL2 CMTM4 ADPRHL1 HOXD1 DKK3 PVALB MBNL2 GNG3 GABARAPL1 SHANK2 MYT1L TEX2 SEMA3B DNAH17 ZNF831 SLC22A15 ANKS1B RBP4 BEX2 PGBD5 KRT222 SLC35F3 ZFR2 ENTPD3 GRM1 CARTPT SLC9A6 CD99L2 TMEM63A HECW1 PNMT PAK6 TMEM125 DNAJA4 ABLIM2 SLCO1A2 SNAP25 ADRA2C ARRDC2 CDH8 HTR5A ZDBF2 MBP CUX2 CALY DOC2A FSTL4 PPP4R4 PPFIA2 RAPGEF2 LRTM2 CD81 PWWP3B C1QL2 EMX1 ARFGEF3 DNAJC6 FBXO44 RASL10A CKMT1A PYGM LGI1 TSPOAP1 CALB2 S1PR5 VIP LRFN2 SLC12A5 SNCG GAD2 PDYN KCNMA1 PLP1 NEFM GJB1 KLK6 MICU3 SYN2 RAB40B HS3ST5 MAL NEURL1 SLC17A7 MEF2C TLL2 CABYR NGEF C10orf90 TSPYL2 CAPN3 MDH1 PDE1B VSNL1 SPRYD7 SOHLH1 GABRA4 LGI3 MAP7 SYNGR3 BSN GRM3 NCEH1 PIP4K2A TCERG1L ST6GALNAC5 KHDRBS2 CPLX3 CELF5 ADAM11 SEMA4D ERMN REPS2 CCK SOWAHA PAQR8 DNAJC12 RFPL1 WDR7 ATP2B3 TPD52L1 SYCE1 SMIM10L2A STXBP5L HTR1E EHD3 KIAA0513 CLTB HIVEP2 BEX4 PDE2A HTR2C RBP7 PCLO GPRASP1 KCNAB1 TAC1 ENPP2 ST6GALNAC1 PLA1A DIO2 CPEB3 C11orf87 FBXO2 CEP170B KCNV1 CNP SV2B CDS1 KCNMB4 STXBP5 GJC2 SEC14L5 MAP6D1 PTPRN GLS2 GNAO1 MATK SH3BGRL2 NCDN FNDC9 PRKCE LIPE ADARB2 HAPLN2 SERPINI1 CBFA2T3 SLC7A10 GRM5 TF ABLIM1 TSPYL5 CELF4 PPP2R2C KALRN CPLX1 SULT4A1 GABRG2 SSTR1 NAPB CNTN4 PHF24 KIRREL3 SLC6A15 TPRG1L GRIN2C PACSIN1 ITPKA ADRB2 SNAP91 AIFM3 FBXO41 NEGR1 CHGA ACVR1C PLEKHA1 ATP6V1B2 SH2D5 PPP1R1B AMOT PLEKHH1 CCKBR DAO INPP5A SAMD12 NBEA NET1 CACNG2 ADAP1 GABRD ATP6V1G2 ADD3 CDH12 ATRNL1 CRHBP APBA2 VSTM2L SIRPA FXYD1 MAL2 WDR47 NPTXR IL1RAPL1 RBM11 RHBDL2 TCEAL6 RTN4R ZDHHC11 GREM1 STAR PTPN5 DYNC1I1 KCTD16 DBNDD2 KCNK1 KIAA0930 SMPX UNC13A NECAB1 CIT GRM7 OPTN GABBR1 MYRIP CNKSR2 MICAL2 PNOC HPCAL4 CDH22 GRIN3A ADRA1B KIF5A SLC25A27 CPLX2 C1QTNF4 QDPR NPM2 NTSR2 BCAS1 CYP4X1 CHN1 SDR16C5 LDB3 ARNT2 KLHL2 SYNGR1 TRIM2 CALM1 SYT13 ZNF385A GABRA2 WFS1 ATP1A2 RIMBP2 OCA2 RASAL1 ABHD12B SASH1 PRSS3 HCN1 RAPGEF5 CAMTA1 BHMT2 ISLR2 LMTK1 GABRA5 SLC60A1 TMPRSS3 PRNP NDRG4 DLGAP2 ADAMTS8 CACNG3 HSPA12A MGAT4C SLCO3A1 TSPAN19 FBXL16 GOT1 IGIP DCLK1 PDIA2 PIP5K1B AKAP11 ICAM5 STX1A RPRML GALNTL5 YPEL4 LY6H DNM1 TPPP SLC31A2 CHGB FRMPD4 GRIN1 SRCIN1 MTUS2 NPTX1 RFPL2 KLK7 ATP1B1 ADIRF NT5DC1 B3GNT4 KNDC1 BEX5 EPHX4 SYNJ2 CDKN2D NECAB2 ITPR1 C1QL3 MAPK8IP2 KSR2 TP53INP2 SCD JAKMIP1 CHST1 ANXA11 SYT1 INPP1 GPR22 CDKL5 GABRG1 PPM1H KCNH3 CBX7 AK5 ELOVL7 NWD2 RSPO3 NPTN PAIP2B PPP1R16B ATP6V0A1 RTN4RL1 KLHL32 PBXIP1 CLIP4 OPALIN SIDT1 SLC45A3 CDIP1 KIF6 SSTR2 LRRC7 RAB11FIP4 HLF NRXN3 DHRS9 RAP1GAP DMTN CHD5 AMPH EPN3 PNMA3 CNTN2 NUAK1 SLC39A12 ALDH2 C1orf115 ST8SIA3 CAMKV GABRA1 FAM81A ABR STXBP6 GJB5 STYK1 ST6GALNAC3 PLCL1 OGDHL PEBP4 DOK6 CLEC2L DLEU7 TMEM59L SYT4 INA OR7A5 PRKCB ARPP21 ARHGDIG PRMT8 GJB6 KCNK12 HHIP KIF1A RSPO2 CREG2 GPR62 SLC26A9 SNPH TNNT2 STK32C KIAA0319 FGFR3 LHX6 RASGRF2 TEF LARP6 FA2H CRYGB CAVIN2 GALNT17 EPHB6 CAMK2G CAMKK1 SPOCK3 ATP8A2 PPP1R14A TMEM151A SNCA CDKL2 ASPHD1 CLEC4G RAPGEF3 FRRS1L MCF2 NELL1 PRKCD CALN1 DOCK9 SH3TC2 APLP1 STXBP1 TMEM130 LANCL1 BSCL2 GREM2 EDIL3 FBXW7 PRODH KCNA4 STEAP2 HS3ST2 MYBPC1 WNT10B RGS4 BAIAP3 PNCK HTR2A PEX5L MYRF ANXA3 SCN2B ARHGEF7 GDA GLT1D1 FEZF2 DACH2 NINJ2 BIN1 RGS20 GPRC5B ACY3 SORBS2 PNMA5 CES4A CBLN2 MAP3K5 TINCR LDHD TMEM144 LGI4 SLC5A11 SCN2A ZNF385B WIF1 JPH3 CT45A6 MTURN CAMK1D CARNS1 MAG SNCB MAP7D2 CNDP1 MOG OR2L13 KBTBD11 NIPAL3 LONRF2 CRYM CABP1 PHYHIP ADAD2 MOBP PPP1R1A PLLP SGMS1 ANO4 RYR2 CNTNAP4 GPC5 EPB41L1 REEP5 KCNS1 SHANK3 SV2C ETNPPL RAPGEFL1 RASGEF1A LHPP RBFOX1 SRRM4 MPP7 SHTN1 KCNC2 HMGCLL1 SPINT2 ALDOC GPR26 CRTAC1 FAAH RTN3 SH3GL2 PSD PCSK2 SYP SLITRK4 RIMS3 HHATL MAP1A ARHGAP44 NAV3 PLCXD3 NAP1L2 SLC25A41 ZFYVE21 DLG2 TCEAL3 INPP5F GFOD1 WSCD2 CAMK2B KIF5C ENOX1 KCNA1 CACNB1 NSF IFNGR1 CDH9 ZNF536 RIMS2 SLC32A1 SGIP1 HS3ST4 PTPRR PLEKHB1 DOCK3 MAGEE1 NAP1L3 TESPA1 CPNE6 MFSD6 SLC48A1 FOLH1 RAB6B KCNJ12 RASGRF1 SGSM1 CORO6 FAM171A1 C2CD2L S100A1 GSTO2 RHOBTB2 CPEB1 VAMP2 FAM153A ZNF365 TDRD9 RBFOX3 XK CNTNAP2

Column: 41698_2025_890_MOESM4_ESM.xlsx-Supplementary_Data_4-Unnamed_12
Genes (262): ARHGEF26 IL1RAP NOVA1 ATP13A4 CLIP2 KLHL4 KIAA0040 IRS2 ATP2B1 SEMA6A STIM2 ZNF558 SHROOM3 DOCK6 CDH5 DENND2A RHOJ PDGFD MAEL CDK6 FZD3 ADGRG7 VAV3 PXDNL RTL5 GRB10 ZNF599 ITGB8 TRPM3 SALL1 EFNB2 SHOX2 ZNF790 DPY19L3 PXYLP1 HYCC1 LFNG LAMC1 FAM184B PTGS1 RGS6 ACSBG1 DLC1 PLEKHF2 CORO2B ITGA7 ASPHD2 CAMK2B NEDD9 GADD45B SPRED1 PGAP1 CCDC102B EXTL3 CAMK2D PRKD1 SACS ARSJ LAMA2 GAB1 ZNF441 FOXG1 TMEM154 VEGFA DBI TCAF2 ADORA1 WEE1 ZFP28 AFAP1L1 ZNF114 PDGFC CLIC4 NPY2R DUSP4 PYGL ZYX REG1B F2R RBPMS2 CSPG4 SEMA6D ZNF227 FEM1C ZIC2 KBTBD2 ANK2 ADAM9 MEOX2 JAG1 PCDH9 COL4A1 SATB2 NLGN4X ADGRE5 GRIA4 ADAMTS9 HS3ST3B1 IL12A ERI1 ZNF17 DPY19L1 ARAP2 MTBP SPRY1 CRY1 ZNF471 RHPN2 ZNF772 GADD45A SLC4A4 BMAL1 CDH2 MCC MRC2 EGFR EYA2 TLE2 CLDN12 PSRC1 EHD2 BCAT1 PTPRZ1 ARHGAP42 NR2E1 ZNF433 FABP7 SPRY2 PROX1 CPNE4 GAS1 RNF180 TRAF6 ADAM19 PTGFRN FAM131B PDE4B CNIH3 ACSL3 TMEM67 CARMIL1 ZNF615 GLI2 TMEM158 DBX2 CBLN4 GLDC CDC42EP4 RNF157 SLC27A3 TRMT9B LHFPL6 BICD1 EPDR1 DOK5 ANXA5 ZAR1 OSBPL10 NLGN3 SPRY4 DPYSL5 EMP3 RPH3A VIM PLEKHG1 HES1 NPAS3 ARAP3 ROBO2 CHSY3 ZNF112 SPATA6 ELN ETV1 SHROOM2 PDGFA CDCA7L COL9A3 NOS2 LMO2 ARC OSBPL3 SH3PXD2B CITED1 TMEM131 AGAP1 TNFRSF19 HRH1 ABCD2 TRIB2 RASGRP1 ABHD17C TNFAIP6 PTPN14 FGFRL1 KLHL29 GATM TNN SOCS2 TMT1B ZNF20 MEX3C ENPEP TRIM9 NPNT LRRTM2 ZNF521 WSCD1 PNPLA3 CDH6 FBXO17 ACSS3 ADGRL2 CREB5 MYCT1 ELOVL2 NES FAM3C SCRN1 THSD1 RFX4 BATF3 GRIA3 CD82 MARK1 CNR1 GJA3 FKBP9 MAB21L1 PCDH17 PCDH10 KCTD14 SLC35D1 ZNF211 GPC1 C19orf18 NEK6 TRIO CDH4 GNG7 DUSP5 SPRED2 F3 GRIK1 FJX1 PLEKHA4 CCND2 TTYH3 BLM FERMT2 SEC61G LRRTM3 B3GALT1 GALNT4 AASS AJUBA SOX9 ZDHHC23 STK17A KCNF1 MEIS1 NLK
